Paper: PMC8203187
Gene lists read by software from the paper's tables and supplementary files (Rummagene). Names were converted to human gene symbols, whatever the organism studied; row order is not kept.

Column: jpr-14-1699.nxml--Lesion_Location
Caption: VAS score at baseline was 7 (range, 6–8). Patient characteristics are fully detailed in **Table 1**  Enrolled Patients’ CharacteristicsC2C5C7C4C6
Genes (5): C5, C6, C7, C2, C4A
